Source: Rummagene, which extracts columns of genes from supplementary tables. Genes are given as human symbols even where the study used another organism, and not in the table's order.

Genes (7): ALCAM, ERBB2, MUC16, SLC34A2, SLC39A6, TACSTD2, TF
Column: main.nxml--TARGET
Caption: ovarian cancer and the ADCs as treatment regimens for breast and ovarian cancer (see **Table 1**)  ADCs currently under clinical investigationsCD166HER2CD205LIV-1TROP2Folate Receptor αNaPi2bTFMesothelinMUC16

Paper: PMC10660083
